Paper: PMC11427547
Source: Rummagene, which extracts columns of genes from supplementary tables. Genes are given as human symbols even where the study used another organism, and not in the table's order.

Column: iqae012.nxml-Table_1-Breg_gene
Genes (20): CD1D CD274 CD80 CD86 CR1 ENTPD1 GZMB HAVCR1 IDO1 IL10 IL12A MME NT5E PDCD1 PLXNB2 SDC1 SEMA4C TGFB1 THBS1 TIGIT
